Paper: PMC7568794
Source: Rummagene, which extracts columns of genes from supplementary tables. Genes are given as human symbols even where the study used another organism, and not in the table's order.

Column: 6950206.f1.docx-1-Target_name
Caption: Table S1: detailed information of targets for HZTF compounds. Table S2: list of gout-related targets from disease databases. Table S3: list of 77 core targets extracted from a protein-protein interaction network. Table S4: list of KEGG pathway enrichment  Click here for additional data file
Genes (75): ABCB1, ABCB11, ABCB5, ABCC1, ABCC11, ABCC2, ABCC3, ABCC4, ABCC5, ABCC6, ABCG2, AKR1B1, ALB, ANXA1, AOX1, CA2, CA3, CRH, CXCR1, CXCR2, CYP11A1, CYP17A1, CYP19A1, CYP1A1, CYP1B1, CYP24A1, CYP27B1, CYP2A6, CYP2B6, CYP2C19, CYP2C8, CYP2C9, CYP2D6, CYP2E1, CYP3A4, CYP3A43, CYP3A5, CYP3A7, CYP4A11, FABP1, FABP2, HSD3B2, IL1B, MC2R, NOS2, NR0B1, NR1I2, NR3C1, PANX1, PDPK1, PNP, PPARA, PPARG, PTGER1, PTGIR, PTGS1, PTGS2, SCN10A, SLC10A1, SLC16A1, SLC16A7, SLC22A1, SLC22A10, SLC22A12, SLC22A2, SLC22A5, SLC22A6, SLC22A7, SLC22A8, SLC2A9, SLCO1A2, SLCO1C1, TAS2R16, UGT1A1, XDH

Column: 6950206.f1.docx-1-Target_name_1
Genes (75): AKR1B10, AKR1C3, ALDH16A1, ALOX5, ALPK1, AMACR, ANKH, APOE, APRT, ASIC1, BCHE, BCL2, CARD8, CBR1, CBS, CD14, CES1, CFHR1, CFHR3, CFTR, CLCNKB, CYP11B1, CYP11B2, CYP1A2, CYP2C18, DNAJB11, G6PC1, GCKR, GLO1, GP1BA, HMCN1, HNF1B, HPRT1, HSD11B1, HSD11B2, HSD3B1, IL10, IL6, KCNQ2, KCNQ3, LMNA, LRP6, MAPK3, MAT1A, MEN1, MUC1, PFKM, PLA2G2A, PPARD, PRPS1, PTGDR2, PYGM, REN, S100A7, SCN4A, SEC23B, SEC61A1, SERPINA6, SERPINA7, SHBG, SLC17A1, SLC17A3, SLCO1B1, SLCO2B1, TBX19, TGFB1, THBD, TNF, TTR, UGT1A3, UGT1A9, UGT2B4, UGT2B7, UMOD, XPNPEP3

Column: 6950206.f1.docx-1-Target_name_2
Genes (74): A1CF, ABCF1, ADH1B, ADIPOQ, ADRB3, ALDH2, APOA1, APOC3, BCAS3, CARMIL1, CCL2, CDC42BPG, CLEC12A, CLNK, COMT, CST3, CTSB, CXCL16, CXCL8, CYP4B1, EGF, FCGR3A, IL12B, IL17A, IL17REL, IL18, IL23R, IL4, INHBC, KDR, KTN1, LEP, LRP2, MAF, MAOA, MAP4K2, MEFV, MYH9, NIPAL1, NLRP3, NRBP1, NRXN2, P2RX7, P2RY6, PDK2, PDZK1, PKD2, PON1, PPARGC1A, PPARGC1B, PRKG2, PRPS2, PYCARD, R3HDM2, RASGRP2, RELA, RELN, RREB1, S100A8, S100A9, SF1, SHLD2, SLC22A11, SLC28A2, SLC37A4, TBXAS1, TEC, TERT, TFAP2A, TLR4, TRPM2, VDR, WDR1, ZNF518B

Column: 6950206.f1.docx-2-Target_name
Genes (39): ABCG2, ADORA3, AHR, ALB, APOE, APP, CDA, CDK2, CXCL8, CYP1A1, CYP1A2, CYP2B6, CYP2C9, CYP2E1, CYP2J2, CYP3A4, CYP3A5, CYP4A11, EGF, EGFR, ERBB2, ESR1, FABP4, IDO1, IL10, IL1B, IL4, MAOB, MAPK3, MMP9, MPO, NR1I2, PTGS2, RELA, STAT1, STAT3, STAT4, TNF, UGT1A1

Column: 6950206.f1.docx-2-Target_name_1
Genes (38): ADIPOQ, ADORA1, AKR1C3, ANXA1, APOA1, AR, BCL2L1, CASP3, CNR1, COMT, CST3, CYP17A1, CYP19A1, CYP1B1, CYP2A6, CYP2C19, CYP2C8, DRD2, DRD4, FABP1, HSD11B1, HSD3B1, HSD3B2, IL17A, IL18, LEP, MAOA, MMP3, NR3C1, OPRM1, PPARG, PPARGC1A, PTGS1, SLCO1B1, TGFB1, TLR4, UGT1A9, UGT2B7
